Paper: PMC9107348
Source: Rummagene, which extracts columns of genes from supplementary tables. Genes are given as human symbols even where the study used another organism, and not in the table's order.

Column: 12032_2022_1665_MOESM7_ESM.csv--Unnamed_0
Caption: Supplementary file7 (CSV 73 kb)
Genes (478): INHBB PALMD FOXQ1 TBX3 VGLL1 ALDOC COXFA4L3 HOXB5 KCNH2 WFDC2 FAM50B DEGS2 CRB3 CCL20 PDE6B GPRC5C MAGEA4 TRIM58 C3 EPN3 TMEM156 HOXC10 PPP1R14A FOXC2 CLDN16 CLIC5 MFAP2 AMIGO2 CACNA1H EYA4 UPK1B FBN2 AQP5 SAA4 PPL CX3CL1 GLUL CRYAB CACNG4 SAA2 ERP27 CST6 MLPH APOA1 LIPG ADRA2C SERPINE1 NOS3 MARVELD3 MPZL2 MX2 GPC3 MSLN IGF2BP1 EGFLAM ITGB6 BHMT2 APOBEC3B CLDN11 TACSTD2 CLDN6 FOSL1 NEFH VWA1 GLDC SUSD2 HAPLN1 CTHRC1 GNGT2 PI3 CLEC4E ZIC1 CDH3 ALPL TMOD1 MAP1LC3A UQCRH DPEP3 TJP3 STON2 QPCT CXCL6 TRIM22 IL7R PLTP OAS2 MMP2 EDIL3 GRHL2 BSPRY RASGEF1B MMP1 ST14 SCNN1A TMPRSS3 MYCN ELF3 RSPO4 TIMP3 RYR1 KRT4 SPOCK1 PRSS8 HOXB6 UNC13D LMO3 ATP6V1B1 IDO1 CLDN3 DNAJC15 PTX3 EYA2 LY6K SYT13 GALNT17 SUSD3 NID1 CDH18 SLC34A2 C6orf132 SEMA3A DENND2A CLDN10 DAPL1 B4GALNT4 AK5 FBLN2 TMEM100 CNRIP1 SLCO2B1 MMRN1 DNALI1 SP8 APLN NSG1 RARRES2 RAB17 FAM3B COX7B2 RAC2 RGS4 MYH14 IQGAP2 LAMA1 TUBB2B TGFB2 PLEKHG4B KRTCAP3 AKR1E2 MEOX1 ZBED2 KYNU DKK1 EMX2 WNT5B TNIP3 SOX17 LRRN4 FLG KLK5 ENTPD2 GTSF1 SELENBP1 IRX3 VCAN UGT2B7 FBN3 BNC1 CA8 RBP1 CP TMPRSS4 FBLN7 CEND1 TMEM98 CELF2 PLAC8 PTGS1 GPC4 CDC50B FGF18 CLEC2B SGIP1 ICAM2 OVOL2 IL18 FAT2 THBD SYCE1 SMOC2 TIE1 CDC42BPG AGR3 SLC38A5 SERPING1 NKX2-5 KRT19 NCALD RBP7 CEP15 ANPEP INHBA CA2 GCNT3 GALNT14 UNC5B CDKN2A LYPD1 TRPM8 RAI2 IGFBP5 MAB21L4 KCNC3 HS3ST3A1 WNT7A ADGRF1 RAB3B ST6GALNAC2 CXCL8 TFPI ADAMTS9 TNFRSF11B FLNC GPR87 ATP1A3 CCDC3 SNAI2 RAB25 AJAP1 TMEM200A COL26A1 LCN2 SHISA2 ENDOU BTNL9 GNA15 ARSL CDH1 PRR15 CRACDL TMEM101 LAD1 GDA AFAP1L2 CDH13 FLI1 CTCFL GJA1 CRB2 EPS8L1 TBX18 MUC16 SST FBXL16 RELN ZIC2 BEX1 ANO9 HPN HTRA1 DOK5 SLC2A3 PHYHD1 ACKR3 PNOC RASIP1 LRRN2 GGT6 RUNX2 CA12 TMEM45B LONRF2 SCEL VAV3 AKAP6 NGFR RIMS4 AEBP1 FAM107A PDZK1IP1 NRP2 MAL2 ST6GAL2 DOK7 FOLR1 KISS1 BBOX1 KLK10 LAMA3 ERBB4 LARGE2 IGFBP7 PTGDS NUPR1 PRR15L CPA4 WNT10A GABRE FGF2 FXYD2 INAVA TNFSF10 IGFN1 BARX2 CXCL16 LXN SYK SERPINA5 BARX1 IGFBP2 MARCHF4 NPNT COL23A1 FOLR3 HEY1 GAS1 KCNS3 MYO3B ALDH1A3 G0S2 NECTIN4 DNER CADM1 RARRES1 HSPB8 KLK11 LYPD6B THY1 WNK2 SPINT1 MACC1 SYNE4 ABLIM3 LIX1 ERBB3 HIF3A DPYSL3 ACTL8 VAV1 PRSS12 IGF1 HSH2D C1orf116 ABI3BP DLC1 NPTX2 MACROH2A2 LRRN1 PCDHB5 CMBL GRB7 NNMT NRN1 ITIH5 HAVCR1 EREG TMEM125 KLK7 PITX1 SOSTDC1 ESRP1 RAB11FIP4 BIRC3 NRP1 COL6A3 IL1A AGR2 BICDL2 PAGE5 SCARA3 EHD2 MSC CD93 ALDH3B2 CXCL5 DOCK2 BHLHE41 EPSTI1 SACK1A KCNMA1 ANOS1 PRUNE2 KLK6 TCIM SPOCK2 RASAL1 ZEB1 IL6 PTH2R MUC5B SLIT2 PDPN TAC1 ITGB2 SRGN SORL1 CDA FXYD6 LGR5 ESR1 S100A9 SALL1 TNNC1 ARMCX2 EHF RNF212 DCDC2 KLK8 FGFBP1 GPX7 BMP7 ST6GALNAC1 TMEM130 CLMP CDH6 CBLC CHI3L1 SPECC1 IRF6 TSPYL5 HID1 FXYD3 TM4SF18 S1PR1 DKK2 CLDN4 CHRDL1 CCL2 IL1B AFAP1L1 MMP7 GJB2 CD70 IGF2 DAPP1 LOXL4 GFRA1 NCAM1 SULF1 MAL ITGA10 HNMT TLR2 PDLIM3 IL31RA MOXD1 IL1R2 NOG DIRAS2 CAVIN2 STXBP6 GALNT3 ADAMTS15 KDF1 TMTC1 SLPI TESC MAGEA10 VCAM1 PPARG PLAGL1 NPR1 KRT17 CDH5 PTGER2 KIF1A GABRG3 S100A14 FGFR2 TRIM29 RAMP1 VTCN1 LRMDA NTN1 LCN12 BGN FBXO2 LEMD1

Column: 12032_2022_1665_MOESM7_ESM.csv--Gene
Caption: Supplementary file7 (CSV 73 kb)
Genes (463): GLUL LEMD1 SEMA3A CRACDL SLC38A5 ADRA2C TMTC1 MEIOB SST EREG NCAM1 LRRN4 CDH1 RSPO4 KCNMA1 FAM3B IGF2 VCAM1 VTCN1 ANOS1 CACNG4 MYO3B FOXC2 PLAGL1 THY1 BMP7 CHRDL1 DEFB1 IRF6 COL6A3 MEOX1 HNMT SAA2 CLEC4E GABRE NOS3 MYCN MAGEA4 CDA CD93 RELN TUBB2B CPA4 IQGAP2 NID1 SYT8 PHYHD1 LXN CDH18 FOSL1 CLDN16 TACSTD2 IRX3 ST6GALNAC1 PTGS1 FOLR1 GTSF1 BICDL2 KRT4 PLTP NPNT IGFBP5 MAB21L4 SUSD2 SPINT1 KRT23 CEND1 RAI2 SERPINA5 FAT2 ST6GALNAC2 EDIL3 INHBB ATP6V1B1 PRSS8 QPCT PRR15L CRYAB S100A14 DLC1 LCN2 DENND2A PNOC UQCRH KYNU SCEL PTPRD PLAC8 TMEM100 ABI3BP ZEB1 NRP2 SYNE4 GRB7 RAB25 PPL KLK8 DOK7 EPN3 MMP7 FXYD6 SPOCK2 MSC IDO1 DNAJC15 NNMT AFAP1L2 NCALD SPECC1 NLRP2 RGS4 RAC2 OAS2 AJAP1 AFAP1L1 CDH3 DKK1 LONRF2 HOXB5 KDF1 GPC4 ZBED2 IGFN1 RAB17 BIRC3 B4GALNT4 NDN CRB2 COL23A1 ERBB3 RAMP1 TNNC1 ABLIM3 VGLL1 ALDH3B2 PITX1 CP KLK5 GALNT14 SLPI FGF2 IL7R SERPING1 GREM1 CDH5 NOG RBP7 SYCE1 FBLN7 TAC1 NRP1 ENTPD2 CLDN7 CLDN11 HID1 IGF1 INAVA TGFB2 IL1R2 FAM50B SCARA3 GPRC5C EPSTI1 RUNX2 CNRIP1 DAPP1 SLCO2B1 MMP2 NGFR TNFSF10 CEP15 ZIC2 CLDN10 GPX7 GNA15 CLDN6 SOSTDC1 BHMT2 PTGDS BSPRY KRT19 KCNC3 TMPRSS4 BTNL9 FGFR2 FBN3 CD70 TMEM125 PDE6B TMEM98 MPZL2 SYT13 PTGER2 BHLHE41 GPC3 COX7B2 HSH2D MUC4 FBLN2 FLNC FGFBP1 AKAP6 RASAL1 AEBP1 IL1A HIF3A PDPN LAMA3 DPEP3 SELENBP1 SULF1 TMOD1 NRN1 CLEC2B TMPRSS3 CRB3 TESC TCIM SMOC2 BARX1 RARRES1 GGT6 PRSS21 ESRP1 FOLR3 HLA-DQB1 PPARG BNC1 MAGEA10 IRF7 CDH6 ITGA10 MACC1 RIMS4 PTH2R TSPYL5 KLK6 ITIH5 TLR2 UPK1B DEGS2 RAB11FIP4 ATP1A3 ITGB2 NPTX2 ALPL APOBEC3B FXYD3 GALNT3 TIE1 WFDC2 MARCHF4 CXCL6 RASIP1 ICAM2 UNC5B VWA1 ANO9 LOXL4 PALMD STXBP6 DCDC2 MYH14 CA8 EYA2 CA12 ERBB4 PRSS22 SLC2A3 CXCL8 SCNN1A IGF2BP1 KCNS3 ZIC1 ST6GAL2 MSLN PPP1R14A ARSL TIMP3 SHISA2 LAD1 MUC20 RYR1 SERPINE1 STON2 CTHRC1 FOXQ1 LYPD1 EYA4 PALM3 TC2N MAL2 UGT2B7 NKX2-5 IGFBP2 DAPL1 CACNA1H SORL1 ADGRF1 PI3 LGR5 KCNH2 SP8 C3 MARVELD3 EPS8L1 DIRAS2 KLK7 DNER TRPM8 THBD IL1B MFAP2 LY6K KISS1 RNF212 NTN1 TFPI CLDN4 GABRG3 WNT5B TNIP3 HEY1 LCN12 CBLC OVOL2 LIPG ELF3 TMEM130 ENDOU PTX3 MUC16 CAVIN2 SUSD3 BBOX1 NPR1 SNAI2 LRRN1 VCAN HOXC10 TMEM101 LRMDA S100A9 GNGT2 SAA1 ST14 FLI1 NSG1 CDC50B FAM20C NECTIN4 WNT7A CTCFL MX2 G0S2 MOXD1 ALDH1A3 GAS1 KRT17 CLIC5 FGF18 VAV3 ITGB6 ESR1 DOK5 APLN CCL20 HAPLN1 LMO3 HOXB6 HLA-DRB1 GJA1 PRUNE2 IGFBP7 CCL2 MMRN1 CA2 AGR3 DPYSL3 WNT10A BEX1 TRIM22 CHI3L1 SAA4 ERP27 KRTCAP3 UNC13D TBX3 TMEM200A GPR87 FLG MACROH2A2 PAGE5 IL31RA KLK10 MMP1 ARMCX2 COL26A1 HAVCR1 LYPD6B PLEKHG4B AK5 PDLIM3 PRIMA1 CST6 NEFH C1orf116 GLDC SYK GJB2 PDZK1IP1 CCDC3 ACKR3 MAP1LC3A ALDOC SPOCK1 KLK11 FAM107A EHF HPN AGR2 ACTL8 FBN2 CX3CL1 C6orf132 CXCL5 TNFRSF11B AMIGO2 RAB3B MUC5B VAV1 EHD2 SGIP1 GALNT17 MAL TMC4 LAMA1 IL6 COXFA4L3 CMBL APOA1 TRIM29 GCNT3 BGN PRSS12 ADAMTS9 RASGEF1B CDKN2A CDH13 PRR15 RBP1 DKK2 DNALI1 LIX1 GDA EGFLAM FBXO2 SLIT2 SOX17 DOCK2 HSPB8 ANPEP PCDHB5

Column: 12032_2022_1665_MOESM3_ESM.xls-Filtered_DEGs-Gene_ID
Caption: Supplementary file3 (XLS 7204 kb)
Genes (511): DUSP23 PRSS21 F13A1 ABHD14A PLAAT3 CLEC11A INO80B FILIP1L MDK VCAN COX7C METTL27 MXRA8 NDUFB7 MCRIP2 SAA1 RPLP1 COX7A2 PI3 ANGPTL2 LRG1 BBOX1 REG1A S100A2 CD9 COX14 CHCHD5 MYL6 CSF1R SLPI RPL36A LCN2 MT1E RPL39 PDCD6 COX17 RPL23A UQCRH SERPINF1 ENHO SCGB1D1 ATP5MC2 TPT1 PLAAT4 TMEM238 PFDN5 PTTG1 PLEKHF1 THBS2 MRPL41 TMEM256 METTL26 IFI6 SULF2 OLFML2A COX6A1 MORN2 ROMO1 POLR2I ANAPC11 TMEM258 SCGB1D2 DAB2 PTGDS CKS2 CD163 PDPN NDUFB2 FABP6 FAAP20 NDUFA3 KRT6A MIEN1 RPL18A COL3A1 CXCL1 GADD45GIP1 RPL13 MRPL12 GPRC5C EYA2 SNRPB POLE4 C6orf15 SERF2 THBS1 RPS11 GLRX2 LRP1 SH3PXD2A H2AC8 TMT1B MMP9 COX7B COL1A1 RPL35 PPDPF MRPL55 MAP1LC3A CRIP2 ATP5F1D NDUFA2 NDUFS8 SERPINA5 NNMT RPL29 MMP2 POP7 PRSS2 CST3 NDUFA11 TXN CILP2 METRN SCGB2A1 STC1 CHCHD2 SNRPG CCL20 KLK8 PRSS1 NDUFC1 COL10A1 C5AR1 MZT2B LTF SNRPD2 NOTCH2 EBP CRB2 RASL11A MIF RPL37 RAB25 FAM162A C19orf81 CRTAC1 OLFML2B MRPS26 CFAP144 SPARC CNPY2 PTRHD1 SNRPF COX8A TSPAN1 MYH10 CYBB LAMTOR4 PYY NUPR1 COX5A COL1A2 PRR15L MTLN UQCC5 SCGB1A1 PIGR LAGE3 SST PYCARD HSD17B10 TMSB10 ATP5PD KCNK15 FBXO2 AKAP12 CLDN10 SMIM1 HSPB1 TMEM141 FN1 NDUFA1 LSM7 TNC SMDT1 UXT FAM107A ST6GALNAC1 TMEM160 NAA38 ANTXR1 DPM3 NICOL1 MRPL33 MUC20 CXCL8 HEG1 ATP6V1F PDCD5 PPP1R35 NDUFB11 ELOB MRPL36 CYBA NUDT14 GNG5 LAMB1 ATP5ME NDUFAF8 NOTCH1 SPOCK2 RPS13 H2AC20 AURKAIP1 MYL6B GJB2 RPL27A MRPS33 CSTB S100A4 ANPEP C1orf53 IFITM1 NDUFC2 PDZK1IP1 TIMM17B TCEA2 UBL5 BLOC1S1 COX4I1 PSMA2 VSIG2 BBLN SDF2L1 CCL28 CHCHD10 RFXANK NOTUM PRDX5 MISP3 PRR15 DLK1 MRPS21 PTN LYZ ATP5F1E PPP1R1B RPS9 ATP5MK LUM ATP5IF1 GAL HSPG2 RPL32 CIMIP1 POLR3K NDUFB1 VAMP8 ZNHIT1 EGR1 CDH11 DMKN CLDN3 RPL37A H2AC25 MUC1 ENDOG SERINC2 SCGB3A1 ADRA2C FOLR1 SUSD2 SELENOM F2R TMA7 SFRP4 MRPL57 NME1 GPC3 SCX COX6C TAF10 FUNDC1 PSMB3 NTS UQCR11 COL9A2 PET100 CD248 LOX ATP5MJ PLXND1 RPL19 CCN1 NID1 NME2 SERPINE1 S100A11 DMAC1 NDUFB4 IFI27 PDGFRB FKBP2 HIGD2A PTGIS CYSTM1 MEST UQCRFS1 MPEG1 OVGP1 COX5B ISG15 ATOX1 UBA52 CEL ENTPD2 AQP5 FSTL1 SLIRP CALML5 IDO1 UCHL3 CCDC80 SNAI2 UBE2C TMEM147 MICOS13 SDHAF3 SEC61G EPYC COPS9 CLU S100A6 NMB TNS3 COL8A1 RGS2 COX6B1 SEM1 CFB SPINK1 CCNA1 RPLP2 S100A8 CXCL9 DEFB1 MICOS10 NOP10 NEDD9 RGS10 CYP4X1 MMP14 OST4 STXBP6 ORMDL2 MRPL20 RPS26 COL11A1 DBI EMID1 TIMP2 RPS29 NENF SMIM22 SMKR1 GADD45G IFITM3 DDT FBLN2 CDKN2A OBP2A S100A13 UQCC3 TMEM205 SUB1 RABAC1 NDUFA13 SMOC2 DGCR6L MMP7 FRZB RGS16 NR4A1 CXCL17 SPAG4 MRPL52 CCN2 CISD3 MRC2 EIF4EBP3 FOSB SPDEF NDUFB3 CITED4 TFF3 RBX1 ALKBH7 SS18L2 ATP5MF RPL23 CIB1 C19orf53 SLC2A3 ITPA RPL31 DAPL1 STMP1 NPW CPE HTR3A FXYD3 RPS21 CNFN RPS28 TSTD1 TIMM8B CAV1 AEBP1 CHCHD1 NDUFA7 ATP5MG RPL27 BGN RPL38 WDR83OS NDUFB8 NT5E RNF181 GSTK1 LAMTOR2 LY6E SLC44A4 DCN EFS HP EMILIN1 COL26A1 COXFA4L3 LYNX1 POLR2L UQCR10 GARIN5A RPL35A CPXM2 ANKRD65 NPC2 TXNDC17 CXCL12 KRT10 RPL28 NUPR2 DSC2 ITGA5 FMC1 SELENBP1 RPS25 SSR4 KRTCAP3 COL5A1 CHI3L1 POLR2J COA6 RASD1 FIS1 HES6 FAM181A S100A1 SFRP1 SMARCD3 APOA1 SH3D19 PSENEN LRRC75B SMIM26 VWF RARRES1 ECRG4 PFDN4 DUSP5 RPS27 RPS14 PAEP H4C9 UQCRQ ZMAT5 TGFBI COL6A3 COMMD6 NEDD8 NDUFB9 WFDC2 PORCN S100A7 RPS7 SCAND1 LAMTOR5 NDUFS6 H1-2 S100A9 FAU ACTA2 COL5A2 PRSS33 RPS17 HSPE1 EBPL C19orf33 PHLDA1 PIEZO1 PCSK1N RPS15 PALLD CAMTA1 NDUFS3 BOLA3 OXTR MARVELD1 POSTN FNDC1 ATP5MC1

Column: 12032_2022_1665_MOESM3_ESM.xls-Filtered_DEGs-Gene_Name
Caption: Supplementary file3 (XLS 7204 kb)
Genes (510): PYY CHCHD5 SEM1 EPYC LAMB1 CAMTA1 SLIRP FOSB GSTK1 CALML5 PYCARD CLDN3 DMKN CITED4 IFITM3 RPS21 SCGB1D2 NOTCH2 PET100 TFF3 COL9A2 CHCHD1 COPS9 NDUFA7 ANTXR1 STXBP6 PSMA2 IDO1 SSR4 ATP5MF LTF WDR83OS FUNDC1 NDUFB7 SELENBP1 SERINC2 MRPL55 PLEKHF1 CPXM2 VWF COX5A ITGA5 MMP2 ATP5MK COMMD6 TMEM256 UCHL3 CIB1 POLR2L ANGPTL2 UQCRQ RPL37 NDUFS3 PIGR PTRHD1 TMEM160 DSC2 CXCL1 PFDN4 RPS29 MZT2B EBP WFDC2 COX17 ANAPC11 PTN COX14 NDUFB2 PLAAT3 NEDD8 VSIG2 ANKRD65 NOTCH1 SPOCK2 PSMB3 DDT NPC2 BGN CDH11 SELENOM NME2 ENDOG COX6A1 EMID1 H2AC25 PTGDS RPS14 DAB2 TMEM258 MISP3 NTS ATP5MC2 RASD1 ATP5F1D TNC RBX1 COX6C ALKBH7 METTL27 CD163 C19orf81 TIMP2 COL3A1 DPM3 POLE4 MMP9 RPL29 RPS26 SLC44A4 TAF10 COX7B TPT1 F13A1 NOP10 EBPL MRPL57 FIS1 CXCL8 PDZK1IP1 UBA52 ATP5ME ITPA RPL38 PFDN5 OBP2A CD9 S100A6 PRSS21 H4C9 METTL26 CRIP2 RPLP2 UBL5 CFB SERPINA5 NUPR1 S100A8 PRSS1 RPS7 FBLN2 FSTL1 CKS2 CYP4X1 PTGIS COA6 ZNHIT1 NNMT RPL36A TXNDC17 PRR15L MMP14 RASL11A CSTB THBS1 RPL35A HTR3A PAEP MT1E MRPS26 LRRC75B TMEM147 RPS17 LAGE3 NDUFB1 RGS10 NDUFAF8 RPL39 SERF2 AURKAIP1 HSD17B10 RPL27 KRT6A RPL27A MPEG1 NDUFA1 LUM COL11A1 TSPAN1 RABAC1 S100A9 RFXANK LYNX1 SNRPB SMIM22 SS18L2 ECRG4 FN1 RNF181 TIMM8B RPL23 SMKR1 UQCRH RPS28 KLK8 NENF REG1A FAM181A SLC2A3 FKBP2 TIMM17B SMDT1 CCN2 ZMAT5 PSENEN ATP5MC1 GJB2 PIEZO1 UQCC3 SCGB2A1 CNFN MUC20 NDUFC2 S100A7 SDF2L1 H2AC8 PPP1R1B FXYD3 CXCL12 SNAI2 MUC1 S100A1 CCDC80 CCL28 MIEN1 STC1 EGR1 C5AR1 CLDN10 MAP1LC3A F2R ISG15 ACTA2 SPARC SUSD2 TNS3 CHI3L1 RPL13 SH3D19 PRR15 S100A2 PDGFRB MTLN FABP6 SCAND1 KCNK15 POLR2J CRB2 HES6 CIMIP1 TMEM205 COL5A2 MYL6 ELOB NMB RAB25 SULF2 HP CHCHD10 NDUFC1 CYBB DUSP23 LRG1 POLR3K DMAC1 CLU MEST LAMTOR2 IFITM1 TCEA2 PI3 FAM162A ATP5IF1 DLK1 RPL18A CISD3 MRPL52 GARIN5A SUB1 EYA2 C19orf53 CDKN2A SMIM26 LYZ NDUFB9 AEBP1 GADD45G RPS9 KRT10 HSPG2 NPW DBI CXCL9 CILP2 ORMDL2 NDUFA2 FAU FOLR1 CYSTM1 RARRES1 NDUFA11 POLR2I CPE MRPL20 LAMTOR5 MRPS33 LOX RPL37A COL1A2 PDCD5 CFAP144 PHLDA1 LY6E METRN UBE2C RPL23A EMILIN1 HSPB1 RPS25 CST3 SERPINE1 MICOS10 NDUFS6 UXT FBXO2 TMSB10 GAL UQCR11 AKAP12 NDUFA13 NME1 POP7 SCGB1D1 PLXND1 S100A11 RPS11 SPDEF NDUFB4 DUSP5 ATOX1 C19orf33 MRPL36 CLEC11A ENTPD2 DGCR6L C6orf15 FAAP20 CSF1R ATP5MG EFS S100A4 RPL35 RPL31 PALLD CEL RPS15 COX8A CRTAC1 TMA7 TGFBI SH3PXD2A SERPINF1 NICOL1 PRDX5 SMOC2 NUPR2 COX5B SFRP4 COX7C VAMP8 NDUFA3 HSPE1 OXTR FMC1 RPL19 SAA1 ATP5PD DAPL1 COX7A2 PRSS33 SMIM1 LCN2 S100A13 ENHO SCGB3A1 SPINK1 SNRPD2 KRTCAP3 NDUFB11 SMARCD3 MORN2 UQCC5 ADRA2C MYL6B BBOX1 H1-2 ATP6V1F COL26A1 COL8A1 PPDPF HEG1 SFRP1 CXCL17 RPL28 LRP1 CD248 IFI27 RPS13 AQP5 NDUFB3 PRSS2 RPS27 ATP5MJ COL5A1 FILIP1L TSTD1 GPRC5C OST4 CYBA ROMO1 ATP5F1E DEFB1 UQCRFS1 MRPL33 NDUFB8 SPAG4 STMP1 UQCR10 MIF OLFML2A MMP7 TMEM238 RGS16 POSTN FAM107A APOA1 THBS2 PDPN COL1A1 RGS2 NOTUM TMT1B RPLP1 TXN PLAAT4 PORCN PPP1R35 DCN COL10A1 OLFML2B SEC61G C1orf53 INO80B COXFA4L3 CAV1 CCNA1 GADD45GIP1 OVGP1 HIGD2A FRZB BBLN MXRA8 GPC3 CHCHD2 COX4I1 FNDC1 H2AC20 NR4A1 NDUFS8 MRPL41 MRPS21 COX6B1 LSM7 LAMTOR4 MYH10 PDCD6 GNG5 VCAN EIF4EBP3 SST RPL32 NAA38 NEDD9 NID1 GLRX2 MDK MARVELD1 PCSK1N MCRIP2 NT5E CCL20 NUDT14 PTTG1 BOLA3 COL6A3 MICOS13 MRPL12 SCX TMEM141 SCGB1A1 ST6GALNAC1 BLOC1S1 CNPY2 SDHAF3 CCN1 ABHD14A IFI6 ANPEP SNRPG SNRPF SLPI
